Gene lists read by software from the paper's tables and supplementary files (Rummagene). Names were converted to human gene symbols, whatever the organism studied; row order is not kept.

Genes (15): DDX17, DHX9, DDX5, DDX39B, NUCLEOLIN, LMNB1, NONO, SRSF7, SRSF2, SYNCRIP, TARDBP, KHDRBS1, SNRNP70, FUBP1, SNRPB2
Column: 13238_2019_650_MOESM2_ESM.xlsx-Table_2-Table_S2_Significantly-enriched_proteins_in_LncKdm2b-precipitating_extracts_compared_to_the_antisense-LncKdm2b
Caption: Supplementary material 2 (XLSX 747 kb)

Paper: PMC7026249
